Paper: PMC7396563
Gene lists read by software from the paper's tables and supplementary files (Rummagene). Names were converted to human gene symbols, whatever the organism studied; row order is not kept.

Column: fonc-10-01084.nxml--Target_gene
Caption: miRNAs could modulate the responsiveness of ovarian cancer cells to chemotherapy are listed in **Table 3**  Examples of the mechanisms of miRNA-mediated resistance in ovarian cancermTOR/P70S6K1GST-πCCND1, GRB2, ERK2, and RSK2BMI1SOD2mTOR and PLK1Twist1SnailMAFGC-JunCav1RNF2IGF1RMAPK1/GRB2TRIM27EZH2CD97MDM2XIAPEGFRPSAT1
Genes (11): BMI1, EGFR, EZH2, IGF1R, MAFG, MDM2, PSAT1, RNF2, SOD2, TRIM27, XIAP
